Paper: PMC4980104
Gene lists read by software from the paper's tables and supplementary files (Rummagene). Names were converted to human gene symbols, whatever the organism studied; row order is not kept.

Column: 1600633_Database_S1_to_S7.xlsx-Database_S3_PrimateAncestorPSGs-PSGs_on_the_Primate_Ancestral_branch_7_taxon_dataset_XXXX_genes
Caption: http://advances.sciencemag.org/cgi/content/full/2/8/e1600633/DC1
Genes (193): DNMT1, LAMC3, TMEM139, RNASEL, ITGAL, ADNP2, APOA2, AP5Z1, CTSB, GCN1, DCLRE1B, RAP1GAP2, MS4A7, SACS, EPHB6, ACTRT3, LALBA, THSD7A, DPAGT1, RASSF7, TMPRSS2, GDF2, UVSSA, DOC2A, OXNAD1, OR4C5, P4HTM, EID2B, PCP2, TNC, DBH, HELZ, USP25, ATXN10, CPD, IFI35, SLC16A10, ALKBH2, ARHGEF16, DLL1, ANO9, ELAVL3, ZNF541, GALNT16, DAGLB, LPXN, ELMO3, GPS1, DEFB129, SGMS2, SSC5D, KRT40, DYRK2, CALHM4, AUNIP, MAEA, TUT7, PIP5K1C, CA14, S100A9, B4GALT6, NOSTRIN, SLC41A1, EEF2, LRFN3, PCTP, ST6GAL2, BPIFB1, EIF2AK2, ADCY9, CCDC77, DNM1, ENOX1, SUV39H1, KLF6, KRT36, PKN3, RESF1, GRAMD1B, LRCH3, NOL11, RGS3, TOMM40L, CRISPLD2, NPHP1, FETUB, CDHR2, TIMD4, ERMN, C5, CCDC186, SLC7A2, MAP1A, DCAKD, EVPL, MCM4, MYORG, MORN1, WBP1, TK2, AHCTF1, HFM1, SLC52A3, LONP1, LIPF, TDRD6, NECTIN2, ODF2L, ZWILCH, FGB, CD38, MRPL55, ZC3H12A, DIABLO, CFAP418, COL9A3, HIVEP2, MAPDA, A4GALT, POLR3A, ATP10B, NXNL1, CSN2, ACSBG1, ZNF395, SLC6A3, GPRC5D, CD19, ATP7B, MRPL46, TOP3A, GLYATL3, RANBP3L, AKAP8L, TICRR, VTN, TMCC2, FMO1, NCS1, CORO2A, TLR8, PCARE, NDUFV3, E2F6, NEFM, CD86, NPHS1, SHQ1, SNX20, TOM1L2, SPTBN2, QTRT2, CAMK2A, CEBPZ, SLC3A2, ALOXE3, CNPY4, ZDHHC7, GLYAT, YIPF2, DHCR24, TMEM17, TOLLIP, HSH2D, SHE, SLC6A6, MFGE8, CHST3, HSPG2, CCDC73, C6orf58, SPP1, MDM4, CHPF2, RBM15, C2orf81, SHBG, PITRM1, ARFRP1, HJURP, NME8, KCNV2, CFAP43, SPACA9, F2, PRR14L, UQCRC1, WFS1, SPR, CYP2W1, WDR87, SETDB1, ALG12

Column: 1600633_Database_S1_to_S7.xlsx-Database_S4_PrimateWebgestalt-Primate_Ancestor_PSG_Webgestalt_results
Caption: http://advances.sciencemag.org/cgi/content/full/2/8/e1600633/DC1
Genes (52): NME8, S100A9, GDF2, SLC41A1, MAP1A, UQCRC1, CRISPLD2, VTN, DPAGT1, ATP7B, UVSSA, C5, NDUFV3, HSPG2, SLC6A6, SPR, POLR3A, SACS, ST6GAL2, NEFM, WFS1, B4GALT6, SLC7A2, LIPF, CHPF2, FGB, PIP5K1C, TK2, F2, ALG12, ATXN10, ERMN, ACSBG1, LAMC3, A4GALT, DNMT1, CD38, NCS1, SLC3A2, SPTBN2, CAMK2A, SLC16A10, DOC2A, LALBA, SGMS2, COL9A3, SPP1, TNC, DHCR24, SLC6A3, DBH, ADCY9
